Paper: PMC7848703 (part 1 of 2)
Source: Rummagene, which extracts columns of genes from supplementary tables. Genes are given as human symbols even where the study used another organism, and not in the table's order.

Column: pnas.2021836118.sd05.xlsx-Str_8_IPA_normalized-2000-2018_QIAGEN_All_rights_reserved
Genes (463): PLSCR1 RBPJL MOV10L1 CLTC CCNI S100A11 WNT3 BDNF CYP2C9 RPL11 NGF NFATC2 CREB1 DDB1 RNF34 RYR1 KDM4A MAGEA4 ITSN1 GPER1 HBP1 MBD2 EGR4 FKBP1A FYN ING5 ID3 NASP CD40LG NSA2 PRKAR2A PTPMT1 PLAC8 AMER1 SMARCA4 DHX8 NR2E1 TIMP3 CREBBP PDE4B SP4 WNT16 ADRA1B BANP ELF4 MAPK1 GNRH1 ESRRG HOXA2 SIAH1 BOP1 TP53INP1 KLF17 RNF144B COLQ ARMC10 RSU1 SRF DPY30 PPM1A CBX1 SHOX USP42 HES1 GNB2 HOXA1 SOAT1 UIMC1 GNL2 CUX1 ALDH3A1 GNB5 PPP1R13B HDAC4 GNB1 FANCD2 DIABLO ECT2 ATP7B TOB1 PCM1 EXOC3L1 MAPK9 FGF13 RASSF6 PHGDH HSPB2 MEMO1 FRMD6 DUSP6 CBL RRM2B BUB3 MSI1 PRKAA1 CDCA2 RECK SRCAP POMC DUOX2 FOXO1 HTT TCP1 GCLM TIAL1 SNED1 KAT5 PCLAF GFRA2 POLR2A CGGBP1 ETS2 MEF2D KLF7 SPTAN1 TSC1 MAP2K1 N4BP2L2 PTH POLDIP3 BAIAP3 RASGRP3 KHDRBS2 CINP UBR5 CABLES1 SRD5A1 CAMK2G CXXC1 DMTF1 STUB1 PIERCE1 RLIM EGR2 PLA2G6 USP22 JADE1 NOC2L GAB1 FH CRTAP RHOH SPAG9 UBA6 DNASE1L3 UBE2E1 RARG NUAK1 TCF21 TAB1 GRPR BRCA2 ADORA2A CREM MTBP RNF126 CTNNBIP1 PAX3 EEF2K HDAC1 NRG1 ACVR2B ACER3 WRN SNAI1 GADD45G PRKCH JUNB GTF2B MYC TRERF1 PDE3A ZBTB49 MAGED1 MKNK1 ELL GNL3L MED12 NTRK1 PPM1D ZBTB5 TTC5 INSR VCAN BRF1 ELAC2 CDH13 RNASEH2B EGF TRIM29 FOXO3 FADD PRKCD PSEN1 NBN EPCAM BAG6 ELOA TACC3 ABCC4 ZFYVE16 ITGB1BP1 WDR13 CCT5 ADAM19 BCL2L12 IGF1 PMEPA1 CAV3 UBE3A TYRO3 HUWE1 KAT7 CD28 TET1 WWP2 IL2RG TNF FOS HDAC7 CEBPA ZBTB8A TAF6 FSTL3 SDC2 NELFCD LGALS8 TNFSF11 KLF5 SREBF1 AHR NRG2 RACGAP1 ITGA5 MAP2K7 EIF5A PEX2 RALB EID2 SYNM PRKDC GALR2 RALBP1 CAMK2N2 FILIP1 ELK4 ADCYAP1R1 CTSG SLCO1B3 LUM C1QL1 ID2 N4BP1 PRDM16 FKBPL EFNA1 ADRA1A INHBC TERF1 CDK5R2 KMT5B TOPORS CUL4A CYFIP1 PEA15 TNFRSF8 RUNX2 TSC22D3 KLF6 DAB2IP H1-2 IL17B CRH TPPP2 COP1 FGF19 TADA3 RAC2 MAP2K4 ZNF346 ARFGEF2 MEF2C TWIST1 USP11 DDX24 ANGPTL3 ADRA1D SPDEF PBRM1 ELK1 SMARCD1 TP53 TFPI PDZD2 MSX1 PAXIP1 AKIRIN2 HOXA10 FAIM KDM4D ELAVL1 ING3 PKD2 FMR1 LMNA DESI2 CCAR1 PYHIN1 CAMK4 PDYN FSHR ANXA5 TMEM184A CYBA LETMD1 SNW1 MED15 KRAS SSH2 CXXC4 GLI3 MELK ZNF451 BLM ATF7 EGR1 AMBN CRTC3 ADCY5 EHMT1 DYNLL1 ZAP70 TRH OLA1 SMARCA1 SYF2 FLOT1 MCRS1 RBP4 PPP5C HSPA9 SALL2 DDX3X PLCB1 RAD9A U2AF2 NELFE FOXO4 AP2A2 RASSF3 KIF3A HES6 PADI4 PRTN3 FANCA RFFL CCNA2 SUPT5H NUMB RPS6KB1 GPR68 PRKAA2 TOP3A PLK3 TNRC6A TGFB1 IL3 PCBP4 ERCC1 SLU7 COPS8 LCOR NFKB1 AATF DNAJB4 INS KLHL21 YEATS4 ZBTB7C CALCR IPMK PRPF19 COL1A2 VIPR2 HDAC2 PGAM1 KLF16 ACVR1C NEIL2 ESR1 ARID1B PRKCE CLEC11A CXCR4 FBXL12 EPHB1 ANG PTF1A HDAC10 SAT1 TFAP2A GFM1 TSPYL2 RPS6KA4 GAPDH ADAM12 MAPK7 EPO GUSB CXCL12 IL15 ATM AIP DCN GCLC CDT1 NELFA CELA2A RPS6KA5 NUP98 EBF4 KCNE3 ITGB1 RHOC ERBIN NFYA TSG101 YWHAB BCAS2 LIN28A JAG1 CHD4 INHBE SLC17A6 RAP1A HPGD MAPT NPSR1 CPXM1 TMPO NCOA1 MUCL1 ARHGAP1 ITGB8 GBX2 FXYD1 GABBR2 HAS3 WDR82 ING4 TBP CSF1R PPARG FAS IL9R CTH IGF2 LGALS1 HDAC5 MC1R RBFOX2 TYMS PEBP4

Column: pnas.2021836118.sd05.xlsx-Str_13_5_IPA_normalized-2000-2018_QIAGEN_All_rights_reserved
Genes (278): PAX7 PEX5L HLX TTN AHR BRD2 GRIN2A TNNC1 RUNX1 MECP2 PTCH1 BSN NTSR1 AP3M2 DKK2 SLC18A2 HOXA5 TCF4 NKX3-2 B3GALT1 VCAN LPAR5 PDLIM7 KDM8 PPARGC1A B3GAT2 SPRY1 NEDD4 OSM CNOT6L SPINT2 POU4F2 MYOC SCAP ADAM10 GBA1 SRD5A1 NEUROD1 SAG IFITM3 OGA USP37 RASGRP2 EOMES ESR2 TNF THRAP3 HIP1 DICER1 VAX2 NDP STK11 RAI1 FOXN4 SYTL4 GNA15 FGF2 CASZ1 EEF2 LHX1 PTF1A RELN TRPM2 POU2AF1 EMILIN1 SATB2 AVPR1A KMT2A MEF2C SRD5A2 GALNS JAKMIP1 TBX4 PSEN1 SNCA DNAJA4 S100A1 NEUROG3 PRKAA2 CRTC1 FMR1 RTN4 NUP155 PCSK2 GPBP1 HES1 COL18A1 MKNK1 TBX5 HIC1 TWIST1 ESRRA JPH2 TUBB1 EPS15 ING2 PML NNMT FOXA1 HOXC9 MME HCN1 SMAD5 PDLIM2 GAS7 FGF1 LRRC4 CLEC11A FOSB CREM DUOXA1 AFM PPP2R5B PAX3 ATXN7 ARSB OMP SV2A TNRC6B ADCYAP1 EPHB2 POU2F2 CST5 FFAR3 ATP7B ATN1 RAC2 TRIM54 AGRN SP7 MAPK8IP2 HDAC4 PNKD CARF GLI1 SOD1 YES1 ROR1 NPAS4 SST SCLY GSTP1 KCNE3 CLDN7 PPARD KCNJ9 TSC2 SHOX2 GSX2 MED13 KCNJ6 ADORA2A FOLR1 MAPT HNRNPA2B1 INSIG1 CYP19A1 NTRK2 RBFOX1 ADRA1A XRCC5 OSTF1 PPP2R2A HDAC1 STAT6 MAG SYP SLC6A3 PDX1 AFF1 SV2B SIRT6 APOC1 TENM1 BMPR1B IFRD1 NLGN2 REST PTPN11 PMP22 L1CAM DRD2 PHF21A SREBF1 CADPS2 HTT ZSCAN21 DLG4 LHX2 PDGFB KCNK9 GLUL CASP3 RET ATP2A2 NR2E1 RBP4 TP53 ZBTB16 GLI3 RBP7 NFE2L2 SLC13A1 P2RY14 GPX6 SREBF2 POU4F1 PPP1CA OTUD3 ATP1A1 SHANK3 DNMT3A SH3TC2 NFATC4 APBA1 RBFOX2 ASTN2 RIMS1 EXOC3L1 CAMK2A SCX MYT1 CTSG KCNJ5 INSIG2 PPARG BDNF HSD17B10 FEZF2 POU3F2 CREB1 WNT5A TRPV1 GNAQ DMD KDM5B AR NFIA LHX5 APP FNDC3B MLIP VCL ADRA1B RASSF1 CTNNB1 TBR1 TGFB1 BMP2 ALYREF ADRA1D ASCL1 NR3C1 GUCA2B PLAG1 PLN IDE CTTNBP2 LAMTOR5 SMARCA4 SLC6A2 WNT3A SOX4 RGS9BP PPIP5K1 MBD3 PRKAA1 JUN FEV LPAR1 AP3D1 TGFB3 FNDC5 HDAC2 EDN1 TLX3 CDK5 PLAGL1

Column: pnas.2021836118.sd07.xlsx-IPA_Upstream_Regulators-IPA_predicted_upstream_regulators_of_the_DEGs_generated_comparing_HD_neurons_to_control_neurons_both_receiving_luciferase_siRNA_treatment
Genes (145): EIF3E TMEM123 CCL4 MBP MAP2K6 PPP2R2A IFNK CTSE OGA HOXA9 DOCK8 CIDEB CEACAM1 RCE1 RIPK2 NCOA2 NRP1 PAX5 CCL5 PPARA DUSP1 PPARG TREM2 PLK4 UBP1 KDM2B MUC1 NFKBIB IDO2 SEMA4D TYROBP CYLD HOXA5 HNRNPC CTLA4 PDCD1 STK25 THBS4 SLPI C3AR1 RELB CHRNA1 NFKB1 IFNB1 HSP90B1 KDM6B TXN CYP19A1 ACVR1 XCL1 OSCAR CIITA TNFSF15 NFKB2 TIMP1 FOXA3 IL27 NODAL TIRAP NOD2 CCL3L3 JAK1 LEP PDPK1 LAYN PPP2R5B PPARD HSD11B1 STC1 PTEN IL11 CETP SASH1 ATF6 SPMAP1 PLK2 WNT4 SATB1 TNFSF13B CD86 SOX5 ARK2C IFNG CEBPB NFE2L2 LMNB1 TLR5 NCOA3 JUND SREBF2 PYGO1 CCR2 LRP1 SCP2 PLAGL1 FLT3LG ITGB3 ITGA5 RFX5 IL36B PRKCB NLRC5 IFNE TNFRSF17 CD1D LY75 YY1 DNAH8 ZNF426 PLG LY96 C5AR1 BCL3 MOG LILRA2 AKNA CRP AURKA FBXO8 NF1 NEDD9 USP7 ANKRD17 TNFSF14 IFNW1 PLAU TLR8 IL4 TNFRSF9 PRAME SPDEF IL13 NFKBIA EBI3 CD2 RASSF5 GJA1 CIP2A VIPR1 TNFRSF11A TSLP MBTD1 IL25 STAT2 GPAM

Column: pnas.2021836118.sd07.xlsx-IPA_Upstream_Regulators-IPA_predicted_upstream_regulators_of_the_DEGs_generated_comparing_HD_neurons_to_control_neurons_both_receiving_PIAS1_siRNA_treatment
Genes (91): RARA CTCF EP300 NF1 PYGO1 CIITA RDH10 FBXO8 TAPBP LGR4 FLT1 FBXO32 ILK BACH2 RFXANK SMO SF1 NFE2L2 SP6 KCNK9 ACVR1 ZNF426 DEK CYP27B1 SOX5 HR PDPK1 EBI3 TRPV5 IL22RA2 KAT2B LAYN IL6ST F3 CUX1 FFAR3 IL27 RFXAP SPDEF ARK2C NOG DKK1 AXIN1 GC PDGFB BCL11B COMMD3-BMI1 POU4F2 DVL2 CD2 FOXC2 IFNG PDCD1 TFRC PLN ATF1 DNMT1 STC1 H2AX PLAU LHX6 IL2 KDM2B SPMAP1 SMYD3 TCF3 SOX11 MSX2 TFAP4 PRKN LRP5 RFX5 TBX1 NLRP12 FGF2 PTHLH MBTD1 ARRB1 DVL1 WLS IPMK TIAM1 NLRC5 AURKA PIAS4 TCF4 RAD21 CREBBP PTH1R EREG MAPK1

Column: pnas.2021836118.sd04.xlsx-8_miSafe_Het_vs_WT-Upstream_Regulator
Genes (501): HOXA13 PITX2 SP1 POU3F2 BCAR1 ZIC2 CDK2 DLG4 EIF2AK4 SNCA SIN3A CREM RELN IRF3 CHRM1 ESRRG GNA15 DLL4 AVP MYC FGFR2 ING1 HSPA9 HNF4A PIAS1 NUPR1 CXCL8 NFE2L2 MYRF OGA FAS CST5 OGT STUB1 DCX SPTBN4 TRIM29 DRD1 ARNT PAX8 LIPE ASCL1 IL1R1 NOTCH3 ZBED1 ERP29 KRAS RAC2 SLC9A1 ESRRA CPE PAX5 SOX4 IGF2BP1 RARB IFIH1 CDK2AP1 PAX7 SLC16A2 KMT2D RCOR2 NR3C1 HTT FMR1 PPARD GSK3B DGAT2 NCAM1 LONP1 SCLY NTRK1 PRKDC ADCY5 DRD2 HOXA10 HOXA9 PTF1A GPS2 IGF1 FAAH FGF2 ITGB1BP1 NOTCH4 CNTF SLC18A2 MAPK1 ATOH1 NRG4 MTOR SPINT1 INS NKX6-1 PLA2G10 IGF2 TGFB1 KLF5 GJA8 SUPT5H RHO MYCBP LEF1 IPO9 FLT1 MMP12 TRAF3 NEUROD1 NFATC1 FFAR3 APOE IFNG MYCBP2 RUNX3 HOXC6 DAG1 PPARGC1A PKD1 MAPT GH1 POU4F1 RAC1 ROR1 DICER1 MYOD1 PRKAA2 KCNK9 CDK1 PDYN RHOJ IRF4 CHRM4 RANBP9 NR3C2 EIF4EBP2 RB1 FOXO3 NOTCH2 GABBR2 MDM4 MBD3 EGFR HGF SCD RELA ATXN7 TET1 STK11 BRD2 TFAP2C MAP3K8 KLF11 PDZK1IP1 CYP27A1 ADORA2A GDNF CCN1 NFIB AGRN PLSCR1 RB1CC1 BMPER MTPN OSBPL8 NEUROG3 CREB1 AIP DNAJC3 LRPAP1 AK1 AKT1 RTN4 PSEN1 GNB1 NRTN GNB3 APP NFIX BMP2 TNF NEDD9 USF1 MECP2 OMA1 ZSCAN1 SHANK3 IGFBP7 STOX1 ID2 MTM1 DMP1 NGFR FANCD2 DAB2IP TSC2 H2AX PLK1 SH3TC2 MBNL3 FOS JUNB DPY30 CALCA EDN1 MKNK1 WNT7A RBM3 ANGPT2 BCKDK EIF4E EMX2 PTH ZFP36L2 CDK5 SP3 CREBBP MMP2 FOXO1 ACOX1 AR ADAM10 NANOG TCF3 ERG NPFF IL31 DMD FSTL3 TFAP2A SIM1 FES NEUROG2 NPTX1 DUSP5 HSP90B1 MEIS2 NRF1 BTNL2 MAP4K4 COLQ PCYT1A HSPA5 TSC1 CHD4 TNRC6A PAX3 ZBTB49 RASSF1 TRIM37 PLA2R1 KAT2A SLC13A1 FBXW7 HRAS CD38 EPO USP37 ARNT2 HDAC3 LIF MBTPS1 CLASP2 FLNA GLI1 CHD3 SREBF1 PRKAG3 GATA1 SET BMI1 STAT4 RHEB RICTOR UBE2W HOMER2 MME AGT VCAN INSIG2 WDR5 COL6A1 PPP3CA IL21 VEGFA ZNF536 JAG1 IL3 MERTK SATB1 PMCH ELK4 KISS1 CAV3 NCK2 DNMT3B RRP1B PHF21A KLF3 ST8SIA2 ATXN1 TRAP1 POU3F1 SLC18A3 TFAP4 FASN CD28 SREBF2 BCL11B EPAS1 PHF6 COP1 WNT1 RLIM PPP1CA ZNF217 MAX EGR4 HMGA1 GNRH2 IL15 NELFA NPAS4 SMARCA4 ATN1 H1-6 HDAC4 KLF17 PAX2 NR4A2 DCN ADRA1B SOX9 NPC1L1 OXT A2M UCP1 EP300 MAP2K2 KDM4A IRF7 KDM5A NONO ANLN VTN HIC1 OTX2 BMP6 PRKCG ACACA CDKN1A DGCR8 SRC CHMP2B GDF2 RAB1B SMAD3 SOX10 KCNE3 TOB1 PURA RUNX1 ESR1 MYCN EGR2 NPC1 SLC30A3 ADCYAP1 E2F1 PPP5C HIPK2 PCYT2 INSR CASZ1 GALNS ATM CTNNB1 SP4 SBDS HNRNPA2B1 RNF2 SOD1 SAT1 SRF MAP2K5 KRIT1 MLX IL5 IL24 MYOC PRKAA1 ERBB4 STAG1 MNT EGR1 GTF2H4 TWIST2 MITF PRMT1 RARG NEUROG1 LRP8 IRS1 ADRA1D IGF1R CSF1 EEF2K TP53 STAT1 KCNAB2 DNMT3A NR1D1 PEA15 TP63 PDX1 TP73 ESR2 HOXB13 KCNQ2 NEURL1 EBF1 SFN GNRH1 FEV SPTAN1 SLC6A3 FDFT1 MED13 TFRC FOXL2 GNB2 MC1R AHR PHLPP2 RET AIFM1 HINFP TLX3 KITLG EIF2AK3 HSF2 PGR FN1 IL27 TRPS1 POLG OLIG2 IL4 LIMS2 ELK1 CRP TWIST1 CERS2 NGF ZBED6 RBPJ GAST DOCK3 GAB1 ACHE EN2 ID3 JUN LCOR SIRT1 HIF1A GNB5 EZR NEU1 MAT1A CCK HBEGF TXNIP NRIP1 EIF3E LAMB2 ERBB2 REST DIO2 PLN NEUROD2 HRG MGAT3 NR2F1 CYB5R4 PIM1 SNAI1 SEL1L CBFB NFKBIA TOR1A GRIA2 PRKACB BDNF BARX2 IFI16 EGF TCF7L2 ZBTB7A LAMA2 GFRA2 NTRK2 RAB4A PIK3R1

Column: pnas.2021836118.sd04.xlsx-8_WT_miPias1_3_vs_miSafe-Upstream_Regulator
Genes (336): PTF1A GLI3 GNB2 SECISBP2 DPP10 PSMD6 DTNA CD99 SP3 PENK MYOC NFIX KCNIP3 FOSB WT1 GJC2 MSMB DMRT1 CTNNB1 FILIP1 ELF4 DUSP5 SDC4 SH3TC2 HRAS MAPK8 RCOR1 KCNJ9 ATXN7 CUZD1 NR3C1 ERMN TAF4B MYRF TCF7L2 H1-6 SLC17A6 PDLIM2 BMPR2 VEGFA FEV FGF2 TCF3 RASSF1 FGF8 CTNNA1 PIAS1 FGFR3 PRKACA TP53 HSPA5 TXNRD1 CDK5 ADORA2A KLF15 PGR PPARA ZFP36L2 USF2 TWIST1 SREBF2 RGS9BP ID3 SPRY1 SLC6A3 SIAH2 HMGA1 OSM MAP2K1 ISCU BARHL2 BDNF KCNK9 HOXC8 LMNB1 IPMK LHX1 TNFSF11 RAB1A GH1 NEUROG3 MYCBP BMP2 NGF PAX3 JUN ERBB2 NRG1 REST SPRY2 HRG INHBC EGR2 ID2 CBX5 FGF19 ACLY FN1 ATN1 SPI1 TRPS1 RUNX3 SFPQ INHBE MAPT ACHE PRMT1 WNT7A DCC POU3F1 ANKH NEUROD2 TREM1 BACH1 SERPIND1 GJB6 KLF11 AMPH BRMS1 PSEN1 S100A8 SOX10 LAMTOR5 PMCH ARHGAP24 DGCR8 SERPINF1 CTF1 PAX6 FYN SEPHS1 MYC FOS PPARGC1A SNAI1 DRD1 GNRH1 NR1H3 KCNE3 NCOR1 INSIG1 NPAS2 JUND SRF ADCYAP1 SLC1A5 KCND3 INS EIF2AK4 PDX1 CREBBP FOXO1 MC1R H2BW2 NFIB TUBB3 BAMBI MYCN SIN3A PPP3CA TRIB1 ATF4 NANOG PDGFB BCKDK EGF ZNF613 IKZF1 MECP2 FSHB DKK2 MRTFA CNTF GCK MAP4K4 ULBP1 TCF7L1 ARHGDIG GNB5 PRKAA1 MKNK1 DMP1 ZFHX3 FOXC1 NEFM EDN1 SOX4 STK11 GDNF NR2F1 DIO3 BCL11B TFAP2C CREB1 HOXC6 MYO5A KMT2D HGF AIP NOTCH1 PER1 USF1 RAC2 MEIS2 MTOR PCSK2 MSI1 RBFOX2 ZNF217 CAMK4 PPARD FOLR1 IL1B GABBR2 HIC1 HTT RNF207 TAL1 IL10RA ZKSCAN3 TERT TENM1 LRRC4 GPX6 RELA ATOH1 HNRNPA2B1 PRKN SOD1 DICER1 DGAT2 HSD17B10 NTF4 OMP TLX3 PRCP RCOR2 CHD4 LIPE SLC16A2 HDAC5 NEUROD6 USP37 CXCL12 TIMELESS HDAC4 AGT NTF3 INHBA AKT1 TGFB1 SLC9A1 SOX8 RTN4 POU4F1 PKD1 NFKBIA POR CEBPA SKI SCGN ESR2 SNCA ELK4 KCNIP1 DMD DRAM1 NKX6-1 TRH DRD2 BHLHA15 ERG KCNJ6 HMG20B DIAPH3 JAKMIP1 PHIP IL1A TAC1 FZD2 BACE1 CLN3 TNF SREBF1 ARAF CASZ1 PSMC4 PRKAA2 PRKAG3 RCE1 UCP1 WNK3 APP SP1 DIO2 TSC2 DMTN TBX2 HOXB4 AR EP300 S100A9 NECTIN3 MAF MAP2K5 FLT1 PER2 PAX7 BRD2 ACOT8 POMC SRSF10 TOX EZH2 ULK1 IFNG ASCL1 EPHB4 FAAH ULK4 KRAS CYB5R4 PALS1 IGF1 NR4A1 PSMA2 NEUROG1 CREM GNB1 MEF2D SMAD3 GDF2 TP73 IFITM3 HOXA10 CPE

Column: pnas.2021836118.sd04.xlsx-8_Het_miPias1_3_vs_miSafe-Upstream_Regulator
Genes (573): HRAS HSPG2 BAG1 CPXM1 AMH NFKBIA RASSF3 KRAS TAP1 FGF7 NRG1 FGF14 MAP3K8 ARHGEF28 BAIAP3 PIAS2 F7 NCOA1 PIAS1 HPGD NR5A2 ADORA2A APP DACH1 IL3 MEN1 GPS1 FILIP1 PEX2 ESR1 GNL3L ECT2 ADCYAP1R1 HAS3 DDX3X ZBTB7C NSA2 TTC5 PAX3 SSH2 UBE2V1 SRF FOXD3 PRPF19 ING5 PER2 BRCA2 SLC1A2 MEIS1 AP1M1 FADD CALCR ZBTB7A PPP1R13B SCN7A PTPMT1 CCT5 USP22 TET1 JADE1 HIVEP2 RAB7A SLCO1C1 ZBTB49 MUCL1 NPVF ATF2 HNRNPD CRH SOCS1 XPA CYP2C9 SYNM ALDH3A1 FYN S100A11 WDR13 DNAJB4 PHGDH HNRNPU CCAR1 CDKN2A PTPRR SPTAN1 CELA2A ZFHX3 PDE3A ELF4 POMC GNB5 FAAH NUP98 TBP HDAC5 USP11 FOXO3 BUB3 RB1 RNF126 SLU7 TADA3 TH RELA PRKAA2 TLE1 TP53 AMBN WT1 FAS RARG ARFGEF2 NTRK1 KLF16 PLAC8 RACK1 HR POU4F3 CXXC1 UTS2 TAX1BP3 LMNA ESR2 SUPT5H IKBKG ACVR1C TXN PDGFRA CLTC YWHAB SMAD1 TBPL1 DDX5 USP42 PLSCR1 AFP OXT NUMB GDF15 ITGAV ZFYVE16 GNRH1 KIFAP3 CDK5R2 ELK4 CRY2 SYF2 CBL NFATC2 CDT1 ARHGEF17 KLF5 ZMPSTE24 UIMC1 RFFL ITSN1 EIF4G2 CRTAP DDX24 NPS UBE3A SOD1 MYOG PADI4 SALL2 TEX11 SNAI1 DUOX2 AGTR1 ARID1B PTGER1 EDN1 H2AX ESRRG EZH2 MAPK1 TSC1 CCN2 CHUK GPHB5 RFXANK ZBTB8A MKNK1 BRF1 CELA1 FGFR3 IL2RG WRN RAMP3 PER1 GTF2B KAT7 JAK2 TYMS RPS6KB1 SETX LIN28A ITGB1 PTHLH ANGPTL3 FLT1 GPR68 CTNNB1 SREBF1 EEF2K GNAO1 TNFSF11 GTF2I RASSF1 WDR82 HCRT EPGN NASP MBD2 TOB1 TGFB1I1 PRKCD ARTN AHR MCRS1 SOAT1 MAGED1 EPHB1 N4BP1 RING1 HSPB2 H1-1 CCNI RHOA GAPDH MAFB HOXA10 FOSL1 FSTL3 ADAM19 NSD2 MOV10L1 SNED1 GALR2 NCOR2 FGF2 FBXO25 CHI3L1 MYC GRB10 FGFR4 DIO2 ACER3 MAPT TNF BLM EHMT1 COL1A2 LIPE NMB FKBP1A ADRA1A SMAD3 CTBP1 C1QL1 CXCL12 ADRA1B ACVR2B CEBPA HSPA9 PRKG1 IGF2 MAPK13 AP2A2 ATM CARM1 PDX1 NOS1 RHOH IL17B ERBIN RACGAP1 EID2 TOPORS GAD1 PEBP4 MAP2K1 XRN2 KCNJ2 PCLAF MEF2C RRM2B FLOT1 HTT CSF2RA SMARCA4 SPDEF IFNB1 HNF4A PTX3 PIERCE1 RALB TGFA PRKAA1 CYFIP1 SP100 MSX1 BCAS2 DIO3 EPO BOP1 FASLG CTH GABRG2 CLEC11A MRTFA CSF1R MEF2D GNB1 EIF5A AKAP13 ACP1 HOXA9 TRH ILF2 BCL2L12 EXOSC10 TCF21 GRM5 KLF17 SPRY2 MEF2A OPRK1 FBXL12 U2AF2 ADCY5 KLF3 DESI2 NPSR1 TAB1 PPY GIP JAK1 YEATS4 ERBB4 VCAN FXYD1 MAP2K4 RNF34 SPTBN1 ELOA KDM4D HDAC7 RPS6KA4 PSEN1 FOXO1 KIDINS220 GNL2 EWSR1 POLDIP3 COLQ INHBC ACVRL1 PTGFR MRTFB ITGA5 ELK1 SP4 CD28 RARA TFPI H1-2 CRTC3 ELAVL1 MAGEA4 RTKN GFRA2 ITGB8 ANXA5 IFNG RAC2 EPCAM MAP2K5 WNT16 CDCA2 N4BP2L2 IRAK4 ETS2 TIMP3 PPARG SPAG9 HDAC4 MAF1 EGFR PTH CAMK4 MAPK3 EGF MYCN PRKAR2A TMEM184A CRY1 KDM2B KDM4A MAPK9 RAP1A OMG SLC17A6 TRIM29 PROK2 PMEPA1 DNMT1 GRPR ATP7B OGT FAIM PPP5C IL1B AXIN1 CLOCK BMAL1 CREB1 ZYX CDK2 AMER1 ZNF451 ZNF346 NUCB2 HES6 TOR2A CSF2RB CUL4A KLF7 GCLM SAT1 F2RL3 TBX2 FKBPL RPS6KA5 PYHIN1 DRD3 PAXIP1 MAP2K2 NGF EGR2 ARMC10 MEMO1 DNASE1L3 RPE65 ERBB3 TCP1 CREBBP DYNLL1 ATP8A2 RASGRP3 TIAL1 TSC22D3 ERAP1 INS STUB1 PCBP4 YY2 EGR1 PENK ADAR TWIST1 SH2B2 JAG1 CGGBP1 GFM1 FOS IKBKB TFAP4 NRG2 FOXO4 TAF6 ADRB3 RASA1 ID2 EBF4 SRCAP ELAC2 PRKCE CREM HDAC1 EP300 GAL TPPP2 SCN1B GCNT1 CNTF TSPYL2 RASSF6 NEIL2 DRD1 SELPLG RSU1 KLHL21 INHBE GRAP RNF144B MMP2 NOC2L CUX1 UBA6 MELK S100B RNF20 NAB2 NFKB1 ING3 BDNF ERCC1 GFI1 ELL FGF19 MAPK8IP2 ZBTB5 PLK3 UBE2E1 LETMD1 NFYA AATF ARAF GPR17 CDH13 GPHA2 IFI30 TNC PRKG2 SPI1 CD40LG SP2 EXOC3L1 TACC3 ANKS1A TOP3A RAB5B NBN GNB2 NELFB TFAP2A ADRA1D RASGRF1 FOXH1 GPER1 IPMK BRD2 ZNF467 F2R STAT4 ARHGEF11 DNMT3B IGF1 CINP EIF2B2 KHDRBS2 FGF13 NR2E1 ID3 POLR2A FH LEP GAB1 OLA1 CHRM1 DHX8 FGF4 ATP1A2 GCLC REL CABLES1 KITLG YY1 NELFA MAPK7 CTF1 SRSF5 PRKDC

Column: pnas.2021836118.sd04.xlsx-13_5_miSafe_Het_vs_WT-Upstream_Regulator
Genes (995): NQO1 CORT GFI1 FFAR3 CALCA CARD9 ADAMTS5 ATF4 BRCA1 SYK GDNF RCE1 ID3 APAF1 MECOM IFNB1 OGT TCF3 HBP1 PTPN3 HMGB1 PTPN6 RASGRF1 IGSF11 NR1H3 FAM3B ABL1 IGF2BP1 GDF9 SOX10 TGFB2 NF1 CXCR4 SIN3B SREBF2 SIM1 SLC9A9 GABBR2 GIP SATB1 HBEGF DAG1 ACKR3 MEF2C OSM GLUL ZNF217 CYB5R4 SAFB AGTR1 HDAC7 SPI1 JAK2 CEBPA CD14 CLDN7 LEP AHR PTGER4 NRTN USP18 DLG4 RB1 PARP14 HSPA5 ACVRL1 SLC30A7 SKI C5 HOXC9 EDN1 MYCN MAGED1 CCR1 UPF2 SCAP SHH CETP SELP PRDM5 MMP1 RIGI DMP1 ING1 PLA2R1 TNC TENM1 MAX LMNA NEURL1 TWIST2 ACOX1 SRC AMBN MTPN MLX NR3C2 FEZF2 CHADL RLIM LPIN1 FGF2 SOX6 KDM1A SLC30A3 FSHB CTNNB1 GNMT TYROBP IKBKB HIC1 FGFR2 CLOCK SV2A ZNF148 PDGFA PRKN POU5F1 TRPS1 CXCL12 POU2F2 NPC1 TRIM37 GHRL TP63 CAPN2 SASH1 IFNAR1 INSIG1 SETD2 CDR2 VEGFC YY1 TRAF3IP2 PSEN2 ROCK1 NR2E1 SHOX2 IL12A FGF4 DNMT3A ASCL1 PRL MYB AZGP1 ACKR2 SGK1 IPMK PPP1R14B PPIF HOXA9 POLG MYOD1 IRF5 ANXA7 RAF1 DIO3 KRT17 DKK1 FANCC CPE CYP4A11 HRAS PAX7 RHOC S100A4 PLSCR1 TGFBR1 HINT1 SH3TC2 SATB2 FOXO4 ETV5 SOX3 NCSTN ACER3 KCNJ6 SKP2 SLC29A1 CREB1 OSMR EGFR TIMP1 PTBP1 LTA BDKRB2 USP22 PRKAA2 LIPE NKX2-1 CAV1 ATP2B2 PSEN1 HDAC1 UBQLN1 EIF2AK2 F3 NUBP1 PPP3CA ACTL6A LDB1 LGR5 FYN TGFA DNMT3B HLX BMP4 SOX9 TLR2 PIK3R1 MDM4 IFNG DDX5 NFATC1 BCL6 IRF7 TRIM24 MLIP BOK CD38 VEGFA SMARCA4 IL15 ETV1 CSF3 RBM3 HOXD3 CBFB TCF7L1 EGR1 EWSR1 MPZ JUN CDKN1B BRD4 TLR9 PLAG1 KDR ADCY5 LGR4 PPARA CSF1R LCAT STING1 PALS1 PTGS2 PIK3CA IGF1 TCL1A XBP1 CREBBP SIN3A ATXN7 PDX1 CFB NLRP12 GAPDH LAMTOR5 TAF4 SOX11 RANBP9 IL18 LYN MYOCD EIF2AK4 GDF2 ACHE LRAT EFEMP1 RRP1B FOXL2 PGF ETS1 BARX2 NEUROG3 PLAUR TBR1 ARNT NTRK1 ABCB4 MYD88 GSX2 NTRK2 PURA DMD FMO3 TGFBR2 FOXM1 FH CSF3R DNASE2 NPAS4 IL11 PMCH SRSF3 CDK8 COP1 MECP2 IL21 GFAP RXRB PTPRJ HIPK2 IL3 ZNF536 IRF1 BDNF RAB4A DIO2 MGAT3 ZBTB16 PRKACB FOXG1 GH1 CYP27A1 IFNL4 TCF4 IFNA4 MED1 MTG1 OGA IFNE HES1 ADCYAP1 PPARG SOX1 IKBKG CASZ1 IGF1R VTN BCL2L12 PRNP HMOX1 FGF21 PPARD BMI1 NOD2 ITGA9 CLEC11A YBX1 ZNF106 DUOXA1 SP4 SMO ERBB2 KLF11 CTH NAB2 ARHGDIG SUPT5H SAMSN1 SMAD2 PHF8 C5AR1 NFKB2 USP37 ATG7 JUND CUL3 SMAD7 PTF1A MITF HSP90AA1 SNAI1 ATF2 SOX5 ATXN1 RNASEH2B F2 APLN GLI1 BTNL2 TMPO VANGL2 PRKCG TGFB1 IL33 GNB1 HAND2 PTTG1 SEPTIN5 SOCS1 IL25 SOX2 TWIST1 MAPKAP1 FN1 BSG TSC2 WNT1 LOXL2 E2F1 TP73 RIMS1 ATN1 IGFBP5 MBD3 MAP2K4 PF4 CSF2RB SMARCB1 REST IFNGR1 CNOT6 RGCC NOX1 INHA ESR2 IFNK RHOJ RUNX1 TFAP2C TBP RELA ARNT2 PNPLA8 FOSL1 GCK APEX1 TNF HSPA9 RUNX3 NGF IFI16 SOX17 COLQ UBA3 LHX2 ST8SIA2 PLG SCARB1 SUMO2 SOX4 TEAD4 PRKAA1 STK11 BTK CNR1 SELPLG HNRNPA2B1 BCKDK WT1 GAST PAX2 PDYN SLC16A2 RHO FOXA2 MEF2D STAT1 SAG IKZF2 CHD7 MAP2K3 SPDEF KIF1B KCNK9 RTN4 SLITRK5 CST5 RBFOX2 USF2 CD44 YAP1 BHLHA15 ERBB3 PRKAG3 BAMBI ERBB4 EP300 NR2F1 DICER1 REL EXOC3L1 NR3C1 TAC1 PCDH11Y MAPT MMP9 KLF17 MUC1 BCL11B PARG PTH FGF1 IL5 MAPK9 IL6R SERPINF1 FGFR1 PTPN11 HAND1 PAF1 EBF1 IL13 HOMER2 CEBPD HOXD10 NUPR1 ACACA SEL1L PDLIM2 PTHLH XDH TIMP4 PGR DLX1 TRPV4 GJA8 NOSTRIN USF1 POU4F1 PNPLA2 MET IL24 LIF CBX5 BRD7 TLR3 NTF4 NOTCH4 LHX5 RNF31 MTOR SOD1 DNMT1 HTR2A GMNN FOXO1 CD24 NGFR NSD2 RET PAEP NFKBIA MMUT ALDH2 BMP6 DDIT3 PMP22 SETX ZNF281 GATA4 NEUROG2 NCAM1 PPP2R5B ADORA2A HOXA3 PTX3 PPP2R2A PRMT1 DGAT2 ID2 PAX3 CXXC4 KLF2 FGF19 HDAC9 S100A8 FIGLA SIRT1 AGO2 PTP4A1 ELF4 FBXO2 CCR2 MKNK1 TRIM28 SOX8 ITGB1 S100A9 IL1B EN1 FOXP1 SOAT1 ZFHX3 ST8SIA1 AGT SIRT6 EPAS1 IL4 TRPV2 RARA ATOH1 GTF2H4 SRF MYOC NR1I2 TRIB3 NFKB1 NCOA1 HFE RNF20 LTBR LAMC1 GPAT3 CNTF THRAP3 ELP1 MAP3K3 TET2 NONO GJB6 ITGA6 SPRY2 A2M DRD1 TLR7 MYC GALNS EGF CCL11 ITGB3 APOE EPHB4 SLC18A2 ALDH1A2 OBP2B DAB2IP MAPK8IP3 AR MYT1 GAS6 ADRA1B TLR4 TET3 ULK4 TMPRSS4 ERG BTC COL18A1 FMR1 STAT3 IL17A ROR2 MAPK11 APC EIF4EBP2 PHF21A UCP1 ECSIT MNT TIMP3 TNFRSF1A KMT2D LAMTOR1 CLEC2D KMT2A ATE1 PLN IFNA2 HIF1A HTT KRAS GAB2 ATP1A1 MAP2K7 SMARCD3 ZFP36 NR1I3 LEF1 SIGMAR1 HOXA7 NFYA IRF3 SREBF1 EPO BMP2 BID SPIB NPFF SMAD1 GPS2 KLF3 DRD2 WNT7A GNB2 LRP1 MAPK14 APP TFEB KEAP1 FES HOXA1 SBDS ST6GAL1 RNASE2 RIPK2 CHD4 AP3B1 FOS CPEB3 HNRNPK ECM1 TREM1 LHX1 POU3F2 NKX2-3 NFYB ELK1 BRD2 WNT5A ETS2 MFSD2A STK4 CACNB4 RND3 PML MAP3K1 NOS2 DYSF RUNX2 JUNB CDH11 ESR1 HOXA10 F2R PCYT2 ANGPT2 CD40LG FGF10 CSF1 STAT6 PRKG2 EIF2A CYP1A1 HBB STAT4 EIF4G2 RASSF1 AKT1 THRB TNFRSF1B NME1 SEMA3A NEUROD1 CXCL8 GABRA1 LCN2 HDAC2 TFRC HOXB13 NOTCH3 FRS2 SNCA POU3F1 SNAI2 CCL2 ADRA1A HIF3A CHUK JAG1 FBXO3 PLK3 ICMT RAC2 ID1 ATP2A2 CTSG AIP KLF4 RARB UHRF2 RAD21 CACNA1C NRG1 BCL2A1 RXRA CD40 FOXC2 NRXN1 BIRC5 THRA FUT8 HR NEUROG1 PLAU IL1A EED DTNA STAT5B FAS EIF4E TNFSF11 SMAD4 SMAD3 CREM LGALS1 TP53 MTBP FSHR CEBPB P2RY14 MIF FOXO3 NFIB HDAC4 SYVN1 IRF4 IL7 SUZ12 PRKCE ITK VCAN IL2 IRS1 FOLR1 WNT3A STAG1 PGRMC1 IGFBP2 DLX2 TGM2 CRHR1 COPS8 STAT5A ADAM10 TERT TF PDPK1 MAPK7 CTBP1 SGCD BMPER IHH CCR5 SPINT1 FGF7 SPARC CBL IL10 BACH1 HDAC5 GNRH1 HRG RICTOR ELF3 LMNB1 TAL1 PDE6B SETDB1 IKZF1 IFNL1 POU2AF1 KDM5A JAK1 NEDD4 PPP3R1 ADRA1D LNX2 MAPK8IP1 CCL5 ETV4 HHEX MYCBP SPTAN1 TICAM1 ELP3 WWP2 MAP2K6 CSF2 CHI3L1 ABCG1 COL9A1 CIP2A IL27 NRAS BRMS1 PRAME KDM5B ALB SERPINE1 ELOVL5 SP3 TET1 TGFB3 USP46 NR4A1 PROX1 CCN5 PRPF19 DOT1L SQSTM1 GNA15 MAP3K14 MOG ALKBH5 TLX3 CYP1B1 SS18 NFE2L2 CERS2 BMPR1B TCF7L2 ADAMTS12 GCG TSPYL5 SPP1 MLXIPL KITLG NOTCH1 GRM3 SLC18A3 SLC6A3 ATP7B GATA1 TLX1 TBXT BLVRA OPRK1 HNF4A SMC3 PRKDC VHL HNF1B RETNLB LDLR TAS1R3 PPP1R13L PTCH2 SELENOS TFAP4 EGR2 TXN EMX2 PTEN DPY30 DGCR8 EZH2 GLI2 INSIG2 SHANK3 MMP2 MAP2K1 ADAM15 PPARGC1A RORA IFIH1 PKD1 EN2 GAS2L3 LEPR SP1 FEV MAPK1 GNA14 HES3 KIT MED13 TBX5 AXIN1 MTTP MYRF ZBTB17 NCF1 RAB1B CTSB CCND1 MEOX2 GATA6 NMNAT1 CDKN2A TNFAIP3 EGR3 ANKH SUMO3 FOXD3 GPX1 HGF ENG CNOT6L SLC8A1 IL6 FAAH KDM4A CYP2E1 TCF7 SHC1 PRKACA NFASC PRKCD HNRNPR POSTN LAMA2 TRPC1 ADIPOQ CCN1 PRKCI EOMES TSC1 FBXW7 GLIS2 RETN IGF2 GNAQ
